Source: Rummagene, which extracts columns of genes from supplementary tables. Genes are given as human symbols even where the study used another organism, and not in the table's order.

Genes (1489): SELL, ABCB1, RIMBP2, GSX2, LIMS1, CCDC9B, FST, IL7R, RTN4RL1, SP110, OLR1, NWD2, TNFRSF9, CMKLR1, SELENOP, SLIT3, COL1A1, PLA2G3, SP140L, HERC6, TRIM6, UPK1B, DOCK9, GIPC2, CHRNA2, ASB4, IRF1, IFI16, MRC1, DLX1, MRPL23, F13B, LOC102724594, WNT10A, CLEC1A, PKP3, COL5A1, KRT18, IL18, TH, LPO, PON3, CAMK2N2, CAPNS2, PRDM13, FGD6, GOLGB1, KDELR3, HHLA2, PRSS53, KRT23, KLHL31, FNDC3B, ACTA2, SLC30A8, ATP12A, MYRF, KIAA0040, PLCH2, VRK2, GCNT1, GHR, KRT40, IFITM2, C4B, COL21A1, ARHGAP28, CACNA2D3, MEP1A, MT1E, SLFN12, VSIG2, SDR16C5, HAND2, VSIR, C2CD4C, CYP2W1, MAT1A, DOC2B, SLC2A9, KCNN1, BMP4, GBP4, TG, PLGLB2, LOC102724159, CNTN6, ITPR2, SP8, OR51B2, THBS1, SOX8, STEAP4, STAT1, CBARP, FMOD, SLC22A3, RIGI, CEMIP, REM2, NKAIN1, C1QL4, BRSK2, MEDAG, TMEM45B, RHOD, AFP, RHBDL1, TEX15, APCDD1L, ITLN2, SYK, ABO, PRSS3, ALDOA, SERPINB2, BDKRB2, FLT1, MFAP4, FMO4, EIF2AK2, SH2D4A, KLRG2, OASL, ASPA, COL6A3, CEACAM5, PLAU, HLA-A, COLEC11, RIOX2, DMRTA1, RAB13, ZNF503, ITGB4, FAR2, SPAG4, TBC1D3, FEZF1, ASIC4, COL4A4, ANXA3, ENTREP1, PLA2G4B, C1QTNF12, GRIK3, SPINT1, PIGR, RASGRP3, LIMA1, RUNX1, C6orf132, ESRP1, PYCARD, CTSS, MATK, MZB1, AARD, CNTNAP3C, CLDN6, SLC32A1, TINAGL1, GSAP, TENT5A, KLKB1, EPGN, RARRES1, TAP2, SLC40A1, HMOX1, ADAMTS9, BANK1, CPLX1, MYADML2, LFNG, DOCK2, ASPN, SLN, SAMD9L, LAPTM5, ERAP2, SLC16A4, BCL2L14, MYT1, GABRP, DUOXA2, CAPN8, AQP10, LRMDA, MTTP, DDX60L, LOC102724023, TSLP, CDH1, F5, MMP28, MACC1, SLC51A, GGT5, GSDMD, POSTN, RAMP2, IFI35, IL4R, CYP3A5, PODXL, EZR, PARP14, IGFBP3, ARHGEF3, TP63, NPR3, VNN1, MGAM2, KIAA1217, LCP1, S1PR3, HAND1, CCDC154, IL33, RTN4R, NLRC5, APOL3, CLEC1B, IL2RB, GRIN3B, C19orf81, FABP1, RAB7B, MITF, ZAP70, SLC6A12, PPIC, ARHGAP29, APOB, PRR7, GRHL3, CRIP1, NUCLEOLIN, OAS2, NFE2L3, HOXA9, FSHR, NRXN2, COL16A1, CFB, GSX1, CCDC141, RAB25, TMEM215, CA12, PDGFRL, CPVL, FAM24B, KLHL35, PLSCR1, TRIM56, MISP, SULT1E1, COL1A2, EBI3, BICDL2, PRAM1, NEXN, CTSH, COL3A1, HNMT, ICAM1, PRSS2, TCN1, KRT4, MGP, MYL9, ESM1, CEACAM6, ADAM33, SERPINA1, CARD11, OR8D4, SLC5A12, SP6, SLC7A2, ADRB3, GLIPR1, DMKN, ASCL2, FAM181A, AP1S3, CSF1R, DSC3, TMEM273, MMP17, PAX8, APOBEC3B, SLIT1, NOMO3, COL4A1, CD109, IFI27, RAB11FIP1, LAMB3, DSC1, TSPAN1, PLA2G12B, SLC39A2, LMCD1, MARVELD3, PKP1, NAPSA, A1CF, ITGA1, THBS2, LSP1, GCNT3, MPZL3, PRSS35, KRT17, NPNT, RTP4, CLRN3, CXCL14, SACK1A, RAMP1, ADGRA1, RUMY3, LCN15, KRT16, ZNF600, MYLK4, UGP2, CHSY3, APOBEC3G, ABI3BP, ERVH48-1, CDH3, RERG, SLC6A13, AKR1D1, F13A1, GJB2, PARP12, NR1H4, APOL6, ERP27, IL6R, HSPB6, SP100, COBLL1, CDH23, KRT7, SLC7A7, CD38, SLFN11, JADE2, PLA2G4A, ANXA10, TGFB3, SLPI, TFPI2, JPH2, CLEC2B, SAMD9, UNCX, CDKN2A, ANGPTL1, NPY2R, MALRD1, SLC35F4, TBC1D2, MYO5B, PXK, ANXA11, RGR, SNAI2, SLC30A2, ELK3, KL, ANKS4B, WIF1, INHBA, IFIT2, ITGA11, PMP22, ANKRD18B, MLPH, HLA-DQB1, SEZ6, MTFP1, SMOC2, PKP2, EPCAM, NKAIN4, UQCRHL, FBP1, HOXC6, POU3F3, PTGER2, TMCO4, LBX1, WNT7B, HSPA2, PRSS16, HSPB7, ACOT13, PLAT, PTGS2, SP9, STARD13, ABCA12, SLC26A3, OR10G9, MCTP2, RHBDF2, POU2F2, CFH, TTC39A, KRT5, UPK2, FBXL16, DSG2, TIPE3, GCOM1, TMT1B, CNGA1, CMTM5, LRG1, OR2L5, AHNAK, GRIN1, SFT2D2, MYOM2, NIPAL4, HOXD10, TTN, MYOF, CHRNA4, TRPM8, LHX1, CTSB, GBP3, LCN2, NUGGC, EVPL, NECTIN4, TMEM200A, PKD1, MS4A15, WNT8B, CD40, KCNJ15, SIM2, SCRT1, DBI, CCL20, ADAM28, POU5F1, LYN, CARNS1, LRRN4, IL18R1, FXYD5, ADAMTSL3, TRPV6, GRHL2, AOC1, NTN1, FAM181B, SERPINE1, PTAFR, C3AR1, LMO1, TTYH1, COLEC12, PIEZO1, CDH17, CREB3L1, MCOLN3, LIPH, LGALS1, TMBIM1, IQGAP2, TAGAP, PACSIN3, BNIP5, LRRC19, LAMA3, KLK13, HNF4G, JCAD, PLPPR3, ZNF835, MYRFL, SLC10A2, ARAP2, CD248, PCDHAC1, ISG15, COL17A1, APC2, ADTRP, PROCR, SLC14A2, SUSD5, TMEM59L, CASKIN1, GSTM5, CLCA1, ARHGEF35, APOL1, LLGL2, CILP, TNFRSF25, TMEM145, PLB1, RGS16, S100A11, C6orf141, RGMA, VSTM4, BTBD17, SCRT2, HS3ST2, CXCL5, SQOR, ZNF219, IL1B, RADIL, ESPN, IP6K3, IL1RAP, HOXB6, TMEM117, TLCD3B, HLA-B, ALDH1A3, ARHGEF38, SPRR3, SEMA3E, CSF1, BDKRB1, CD274, CALY, RAB19, RIPK1, LNX1, FIBCD1, MYL4, SIX2, ELOVL7, MFNG, PSMB8, ETS1, OSBPL10, DDX60, COL12A1, ENPP1, S100A10, RCOR2, GPC2, ME1, DBX1, PNOC, CTSO, GALNT6, SCIN, NRG4, TPBG, TMC5, ARHGAP27, PABPC3, LUM, PIK3CG, PEAR1, KRT13, OSTF1, RPL11, C1S, SIK1, F2RL2, DHX58, CYB5R2, DUSP8, OGN, LINGO1, HPGD, OR2L8, EHD2, CMPK2, CD8B, IL1R1, SEMA6B, NYAP1, PRSS22, LTBP2, A2M, CFI, DLL4, RASSF3, PPIB, KIF19, MICB, SH3RF2, CAVIN3, ARHGAP10, WDR97, SPOCD1, THBD, GUCY1A1, MMP1, CAVIN1, PLSCR4, UGT2B17, FGL2, SH2D3A, PDXP, ADAM12, ATP8B1, NNMT, BLNK, IFNE, SACK1B, AKR1B10, ADAMTS15, TDRD7, AADAC, HTR3A, TMEM121B, DCN, RAB37, FMO1, AGMO, CYP2B6, CDX1, ZNF860, CRB3, MMP7, CASP8, SPR, KIRREL2, ZFP42, CRISP3, IKBKE, HPSE2, PRLR, COXFA4L3, ELF1, UGT3A1, CTSL, LAMB1, DAPP1, MSR1, TLR6, SAMD12, VIL1, LAMC2, URAD, BNC2, PERP, TBC1D4, S1PR5, PDE6A, PRSS51, MYO7B, CCN4, A2ML1, DMRT1, LRRC4B, RNF144B, PLAAT4, CARD16, IFI44, PARP9, FDCSP, LGR6, SERPINE3, CPED1, TRIM55, SMPDL3A, BTC, RBP4, VIPR2, RASSF6, ANXA4, LINGO3, CSF3R, KANK4, SGMS2, FGFBP3, KRT80, CSRP1, IFIH1, GNAT1, STAT6, HSH2D, POGLUT3, MAST1, BIRC3, CTSZ, ARHGAP18, ELFN1, TMEM229B, P2RX5, CTSE, PCDHAC2, METRN, SLC66A3, TCAP, SLC6A20, SYNPO, TRPV2, ATP10B, FLRT1, EFEMP1, PLEKHG3, STING1, NOSTRIN, INMT, HES5, SLFN13, CCDC192, HEG1, DSG4, PRR9, OR52K1, TNFSF10, FZD9, ARSI, SLC35F2, ACOX2, KCNE4, TAFA5, GBP2, SLAMF1, RHPN1, OAS3, CEBPD, NPM2, ERG, PALM, QPCT, B4GALT1, EEF1A2, HLA-DPA1, DRC11, OR5P3, RASEF, IFI44L, TAP1, DMRT3, NEDD4, DMBT1, ANKUB1, NFKBIZ, EIF5AL1, EFNA2, TTPA, ACTN3, ADGRD2, SPINK1, S100A16, CRYBG1, C1QTNF4, SEPTIN5, SFN, AQP4, AKR1B15, FBN1, KCNK6, MAB21L4, EPHA1, SLC15A3, CPA1, IGIP, PHF11, LGALS3BP, CXCL8, NTSR1, APOBEC3C, HKDC1, ZDHHC22, ELF3, OR10G8, COLEC10, SMIM3, RIPOR3, OR2L2, MR1, RNF228, ST6GALNAC1, GBP1, VAMP8, RASD2, SLC34A2, ATP1A1, DNAJC5G, MBP, FAT2, OR4D5, SLC12A5, CASP1, LAMC1, RCAN1, SLC5A9, ACSM3, CALCR, IQGAP1, OR2AK2, TMEM40, P3H2, MUC16, SDC4, MROH6, TAPBPL, ARHGAP8, SIT1, GJB3, SLC2A5, MEIOB, TNFRSF1A, NPY, SH2D3C, GP5, ARHGAP24, LGALS2, ZSCAN1, ARHGEF5, PRSS33, IRF6, PDGFRA, IRX1, ITGB6, CLEC7A, CLEC18C, GBP6, SOCS3, AVPR1A, SLC25A45, LYZ, SH3TC1, LOC102723475, CP, RWDD2B, KRT15, CD52, PTGIS, TLR2, AGTR1, KCNE3, ANTKMT, OSMR, CARD6, IFITM3, ICA1, XBP1, GALNT5, HRH3, COL6A5, SYT10, ART4, ACOT11, H3C12, ZNF750, NPAP1, IFIT1, ROBO3, GBGT1, G0S2, IRX2, KNDC1, ABCG2, ADGRF1, RSAD2, ANXA8, PPFIA4, FLT3, TICAM1, KLK10, CCDC68, ARHGAP31, PRRG4, COL14A1, SFTPD, FAM114A1, TDO2, PCED1B, MAMDC4, TMEM154, MET, MUC19, MME, ARHGAP33, TFPI, PTPRN2, GLP2R, CRISPLD2, NAT16, HOXC8, MFSD6L, PSMB9, NDUFS5, GSTO1, SLC9A2, NLRP7, TMEM51, TCF21, HOXD9, XAF1, GRM2, AREG, LRAT, HCLS1, STMND1, AGMAT, EDAR, HCAR1, ALDH3B2, PODN, HAPLN2, CCDC92B, PROB1, LAMP3, CD55, PARM1, ILDR1, CNTNAP3B, TFF3, ERICH3, ETV7, ABCA8, DLK1, HES4, SLC15A1, EGR2, GLB1L3, CCNA1, EGFR, LAG3, PADI3, EPAS1, PPFIA3, PPARA, DDR2, IL1A, CDK15, IGFL2, LYPD1, AKR1C3, TEK, RNF213, SMAGP, C3, NR5A1, CATSPERB, MYH15, RAC2, SLC47A1, PPARG, FAM163A, IL22RA1, SKOR1, AOX1, TMPRSS9, TRIM36, PRICKLE1, EXPH5, UGT2B15, CXCL16, NNAT, OR10G4, FREM1, SLC52A3, CHI3L1, PRDM6, TNFAIP6, ASCL5, KIF26A, SLA, COL5A2, NKX6-2, H4C1, ACY3, KCNC3, IFI6, ADH4, SEMA3G, TNS2, TNFSF12, CES1, REG4, SLC28A3, CNGB1, ODAM, ADGRG7, OGFRL1, SKOR2, GPRC5A, BDNF, TLCD2, OLFML1, NRARP, TUBB3, CXCL1, CBLC, IL6ST, ACTG2, TRIM38, INSC, ESRP2, C3orf52, HOXB5, RHBG, OSTN, FGB, USP18, TXK, CCL2, TGM2, RPL36AL, SPON2, ARL11, B2M, ATP8B4, C1QTNF7, KRT8, PTF1A, TMEM191B, EIF2S3B, GLT1D1, IGFN1, COL15A1, RASA4, SACK1H, CCDC80, IGFBP2, CXCL10, ADM5, ANXA9, EMILIN1, ANXA1, SLC30A3, RNF223, OVCH2, CRYZ, LAYN, NPFFR2, PAPLN, MBOAT4, SVEP1, ANKDD1B, PSD4, FBXO32, ZC3HAV1, TJP2, NFATC2, HAAO, JAML, PLA2R1, ISM1, ZNF37A, MUC2, BST1, MATN2, NHERF1, SPRR2F, IL11, BIK, SERINC5, PFDN2, PKHD1L1, ASPNAT, CXCL2, TM4SF1, IRX4, ASGR2, SLC6A1, GATA3, IFITM1, ZFP62, IL32, MX1, BMPER, UPK3B, TRANK1, PPFIBP2, RPL9, SPARC, CNTFR, GAL3ST4, RPRML, LGI4, SLC12A8, HTRA1, CRTAP, GXYLT2, CREB3L2, THEM4, TGFB1, CLEC18A, ADAMTS1, EHF, BCL2A1, DLL1, GALNT10, ARHGDIB, AKAP5, TRIM31, P2RY6, OR2A7, TRIM25, ST14, HPSE, IYD, BTN3A2, CDKN2B, MYO5C, NPDC1, HSD3B2, IL33R, BRSK1, LYVE1, MALL, ASCL1, FGF5, AKR1E2, EIF5A, TRIM22, GOLGA8N, IL18RAP, APOL2, BAIAP3, MT2A, MEX3B, ATP7B, CXCL11, ZNF469, NT5E, DSP, CFTR, CAPG, FCGR2A, JPH1, ADGRG6, TRIM74, PERCC1, DUOX2, IRAG2, SLC6A5, ADAMTSL5, WNT6, FGFR3, INSM1, TNC, GALNT9, COL6A6, BNC1, TNFSF15, PITX2, MUC15, FERMT1, FMN1, IL15RA, PTPN3, TWIST1, HERC5, PAMR1, AGR2, PPL, SBK2, GOLGA8O, PARP10, CYP2J2, ERVFRD-1, MX2, VWA2, GDAP1L1, ACVRL1, FILIP1L, MLKL, PDLIM1, NR2F1, SYNPO2, SMCO3, ITPR1, EMP1, RNF43, TTLL6, UBA7, HTATIP2, GPX2, AJAP1, CHST5, S100P, GAD2, UGT2B7, ANXA8L1, ITGA4, TLR3, MCOLN2, SHD, IFIT3, LURAP1L, SLFN5, NIPAL1, FZD10, LAD1, HLA-DRB5, NHERF4, HTRA3, TBC1D3L, CEACAM1, PLA2G4F, LRRC32, CYP24A1, LIPC, CALD1, S100A9, LAP3, TACSTD2, MMP9, KCNQ2, CPA6, ADARB2, ONECUT3, MUC17, PITX1, LOXL4, DRAM1, TBX20, PCARE, HFE, AKAP12, GNA15, CDC50B, AQP1, CYP4B1, FIBIN, TRPM6, DSG3, TRIM29, ST3GAL1, ALKAL2, KDF1, SLC5A7, CNTN5, FLNB, CCNP, IRAK4, DOCK5, PADI1, TAGLN, THAP2, SH2D5, PLEK2, SCEL, VDR, KYNU, LOC102724200, LRRC10B, SOX10, CCDC188, MS4A8, ADGRA2, GBA3, TNFAIP3, KRT24, GDF3, ANKRD22, RIN3, HAPLN1, TMT1A, AMIGO2, SERF1A, STON1-GTF2A1L, RUNX2, PRSS56, TOX, OLFML3, GPR87, TRIM14, P2RY2, SYT8, CTSV, TFAP2C, SGK3, DPEP1, LGALS3, SHFL, PRR15L, BFSP1, FCGRT, FGF7, FHL2, MT1G, BST2, RIPK3, ALPK2, BMP10, ACSL5, LXN, ISLR2, NIPAL2, PSMB10, HLA-C, DGCR6, TGFBR3, ANGPTL2, IGSF10, CD74, SLC26A4, PCSK5, TAL1, L1TD1, GUCY2C, HLA-DRB1, NMI, CERS3, PLD1, IL31RA, SLC17A4, C1QTNF1, SLC6A4, LHX5, HCAR3, MOCOS, SCGN, HLX, C1R, PROKR2, CCDC177, HLA-DRA, DSC2, SH3BP5, LRRK1, STOM, ERBB3, ZNF480, CIART, BTN3A3, CYSLTR2, TXNRD3, CSMD1, SERPINB9, TC2N, PRSS12, DMTN, DTX3L, OAS1, RAB17, OR2L3, FOXF1, C1orf116, MMP10, ELF5, EGFLAM, NAALADL2, CELF3, CNKSR3, TGFBI, ZNF217, TLR1, SRCIN1, CLDN4, MUC4, WFDC3, NKX2-2, S100A14, GNG11, DCBLD1, CLEC12A, ITGA3, SDR42E1, SBSPON, ELAVL3, PHF21B, CASP10, ATP2C2, MYF6, ITIH3, FBLN5, HOXC10, CD96, B3GALT5, SYT3, PRRT2, PTHLH, TNFRSF12A, BARX2, ITPRIPL2, SETD9, PTER, CD44, OR51B4, CYP2C9, TBX15, ZNF534, CAVIN2, PON1, NABP1, SYNJ2, CDCP1, HOXA10, KDR, PTK2B, NOTCH2NLA, LACC1, GABRR1, VTN, LRRC8E, TMPRSS4, TSPAN8, SCNN1A, TMEM52B, EPSTI1, SSTR5, STX11, LYPD3, FNDC11, BHLHE23, PHETA2, ARHGAP11B, KCNQ5, HLA-F, LOX, RTP5, UBQLNL, VIPR1, SLC7A8, ALB, SERPINB1, MICAL2, CCDC178, P4HA3, STYK1, CMYA5, MOV10L1, SOX6, LTBR, ADGRB1, FRZB, APBB1IP, ECM2, LPAR1, S100A8, CACNG7, ABCA6, MYOCD, CASP4, VTCN1, CD200R1, ADGRE2, LOC400499, MAN1A1, SULT2A1, FAP, PDIA2, FRK, MAFA, FGG, ITPRID1, WNT2, NID2, AMBP, CD1D, COPZ1, PTGES, MMP2, FGA, TMEM151B, LYPD6B, B3GNT3, ADH1C, SOX21, PHACTR2, ITGB3, PAX5, DPP4, FGL1, GAD1, LAMB4, VPS37D, HES1, S100A6, F2RL1, RBFOX3, ADH6, ALPK1, FOSL2, GSN, SEC24D
Column: mmc3.xlsx-DEGs_day35-PvsWT-Ensembl_ID

Paper: PMC11390689 (part 2 of 2)
